Paper: PMC9293124
Gene lists read by software from the paper's tables and supplementary files (Rummagene). Names were converted to human gene symbols, whatever the organism studied; row order is not kept.

Column: EVJ-54-788.nxml--Primary_antibody
Caption: Varying degrees (from weak to moderate) of granular cytoplasmic GPR**3**  Semiquantitative evaluation of the density of TRPV1, PPARγ, GPR55 and GPR3 immunoreactivity in different cellular elements of the equine cervical dorsal root gangliaNeuronsTRPV1PPARγGPR55GPR3
Genes (6): AIF1, GFAP, GPR3, GPR55, PTPRC, TRPV1
